Gene lists read by software from the paper's tables and supplementary files (Rummagene). Names were converted to human gene symbols, whatever the organism studied; row order is not kept.

Genes (572): ATF3, MCRS1, WNT16, PIK3C3, RBL2, ITGA5, KLF1, ATP2B2, IGFBP4, IL2, EAF1, ZFYVE16, RND3, SKP2, USP28, N4BP2L2, RSU1, CLTC, SPTAN1, KLF7, CREB1, SSTR5, DDB2, MYCL, PRIMA1, IL1B, PHLDA2, ID2, SLU7, BRD7, CUL9, SNW1, PTEN, MMP2, ITGB8, ANXA5, RRM2B, OLA1, SMARCE1, ZBTB7C, EPCAM, MUCL1, ARMC10, ING3, PMEPA1, KLF17, NQO1, IRF1, KAT7, PRKAG3, NPPB, AGTR2, CCNA2, EXOC3L1, ERN1, XIAP, EHMT2, CHEK2, SNCA, CTSD, ELAVL1, RPL22, MAP3K5, RAB1B, MDM4, PPP1R9B, RASSF7, ING1, RAPSN, ZMAT3, TXNRD1, TEX11, IRF4, DOT1L, PTGDS, RNF17, ELOA, TP53INP1, PPP1R13B, TFAP4, UBR5, HLA-B, EGFR, SPINK7, CLU, REV1, ITGAV, RASSF1, CD40LG, BAX, CYP26B1, DLC1, CCNB1, FXYD1, MYC, NELFA, FOS, EGF, YEATS4, SOX6, TOPORS, TBX2, IL10, ZBTB17, TOB1, KLF6, HAS3, HGF, NRAS, KAT5, NSA2, RASSF3, PPP1CC, TGFB1, TXN, WT1, LETMD1, BRCA1, PRKAA2, NME1, RUNX2, NLRC5, PLAC8, RFFL, XBP1, RRP1B, CSF2, HES6, EIF4E, TRIM24, NEDD9, BOP1, TCF3, PCM1, IFNE, PDIA6, PFDN5, AATF, VDR, RALB, ROR1, UBE2E1, IL6, GON4L, IL24, YY1, UGCG, S100A4, FSTL3, LGALS3, RAP1GAP, IGF1R, RCE1, BRCA2, RGS2, RACGAP1, FGF9, DNTTIP1, BANP, CEL, ELL, TRIM29, EIF2A, IFRD1, TADA3, GNL3L, EPO, CTH, PRL, SMARCD1, AKIP1, EEF2K, CAMK2N2, POLDIP3, LATS1, MBD2, ACTB, SNAI1, KLF16, ABCB7, PDE3A, AP2A2, BDNF, TYMS, TFPI, INHBA, RBMS3, HOXA7, MKI67, TNFSF13, RHOBTB2, KLK4, IRF2, ALDH3A1, PTPN11, JUN, CELA2A, INHA, UCP1, PCDH9, PDZD2, FOXO1, PEBP4, HIF1A, SLC6A2, JAK1, TNFSF10, DNAJB4, NBN, AMER1, SKIL, PRKAR2A, ZMPSTE24, ERAP1, BCAS2, KDM4D, ITCH, CLCN5, PNN, AURKB, IGF1, PHF1, FOLR1, BHLHA15, NFYB, CXXC1, MYCBP, SLC13A5, LGALS2, ATIC, GTF2H4, C1GALT1, SIRT1, KLHL40, JAK2, HNRNPR, GALR2, ECT2, NMU, PBRM1, S100A11, CDKN1A, CDK9, RFXANK, CSF1, USP11, ACTL6A, DNASE1L3, EP400, LLGL2, FBXL12, PRKCZ, JMY, CIAPIN1, NRG1, HEXIM1, NOS2, PIERCE1, FLOT1, HDAC8, EAF2, RACK1, CDK2, TERF1, CD24, PARK7, ARG2, TRPM8, SOCS1, RHOH, ZBTB5, MT3, ACVR2B, RAPGEF1, CASR, AKR1B1, TCF4, PCLAF, SALL2, HTR6, ERBB2, RPS29, TACC3, DIABLO, CDKN2A, COPS5, ADCY5, SDF4, PTGER2, OSMR, MED28, MEN1, JAK3, DDX5, ING5, LMF1, E2F4, TNF, TOP3A, CXCR1, TLCD3A, SEC23B, FKBPL, VEGFB, HNRNPK, TAP1, IGF2BP1, WNT9B, TFDP1, HPGD, APP, TRPC1, CDK19, AR, PSEN1, GNL2, CDCA2, PSMD10, TGFB1I1, NFE2L2, SELPLG, DSCAM, SLC29A1, BRF1, DUOX2, CGA, HNF4A, DMTF1, FERMT1, PLK1, UIMC1, FKBP1A, ANG, CTNNB1, TP73, BIRC6, ID4, DHX8, WDR82, CELF2, SKI, CALCR, ITGB1BP1, MOV10L1, XPO1, PML, GRPR, TRA, TFRC, MNT, RAD9A, LRRC26, AMD1, TASP1, CCL15, PIK3R1, ESR1, NTRK1, PLIN3, CYP1A1, ZBTB33, ERBB3, FAM3B, LARP1, ARHGAP1, CCT5, GNA12, SERPINC1, FOXM1, RASSF6, KLF10, HNRNPA2B1, SERTAD1, NTRK2, KCND2, ATN1, U2AF2, SRCAP, YAP1, PTGS2, NUP98, ETHE1, PGAM1, EBF4, HMGB1, PPM1A, CELA1, TOPBP1, ARID1A, CANX, ZNF451, ATM, SPDEF, CABLES1, RNF144B, USP24, TRIM25, MED1, MELK, FGF2, IL17B, MMP1, PHB1, BBC3, TRB, AREG, SLCO1B3, GNG13, F2R, IL3, FOXF2, CDT1, IL4, TRERF1, TTC5, CCNI, HTT, LDLR, FGF1, BCL2L12, IL15, VIP, MYOD1, ZBTB8A, AKT1, PRKCE, TCP1, IFNA2, WRN, MTBP, STIM2, MYCN, JADE1, LATS2, NR1H3, COPS8, TPPP2, RGL1, SUPT5H, MAGEA4, ADRA2B, DCAF1, USP42, RNF126, PLSCR1, PPARA, FOXN3, TP53, BMP6, SALL4, NASP, MED15, DYNLL1, CRTAP, BUB3, DESI2, GAS2L3, SERPINB5, AP1M1, SPAG9, FUT4, PAXIP1, KLF4, NEFH, HBP1, LIN9, CINP, ACKR3, ERBIN, IFNG, GAST, SHC1, PLAG1, PTPMT1, FOXF1, CX3CR1, THOC1, SLC5A8, HRAS, EID2, HSPB1, PCBP4, FUBP1, E2F3, ZNRF3, SPI1, BCL2, EIF4G2, CGGBP1, E2F5, CCND1, MDM2, E2F1, CXXC4, RGS5, SREBF1, ELAC2, SSTR3, NFYA, OSM, GPX1, CD40, IGFBP3, FANCD2, UBE3A, CDH16, TP63, ANXA2, SYF2, AMBN, CASP3, PYHIN1, ADCYAP1, DDX24, CDK4, PAX3, IFI30, CTSG, RUVBL1, PLK3, NEK2, NSUN6, ZNF667, NOC2L, KHDRBS2, MSLN, MAGED1, MS4A1, CUL4A, WDR13, MYBL2, TSC1, EIF5A, FOXO3, CKLF, RAP1A, FGF13, TSPYL2, SP2, MAX, CCNL2, TERT, BPIFB1, MXD4, ACER3, PRNP, SOD1, CDH13, ORAI3, LAPTM4B, DNMT3L, LRRC4, ZBTB49, PEX2, TSG101, ZNF346, ALDH2, ZNF148, GIMAP1-GIMAP5, MXD3, RNF34, SCML2, ATF4, COL1A2, SELP, MAFK, MXI1, OAZ1, RHOC, ERCC1, SYNM, TWIST1
Column: elife-67776-fig2-data3.xls-DBA_duct_cluster_5_vs_all-2000-2020_QIAGEN_All_rights_reserved
Caption: pancreas (Figure 2A–D, Figure 1—figure supplement 1D, E, Scheme 1, and Figure 2—source data 1–**3**)  Ingenuity pathways analysis upstream regulator analysis results for all DBA+ duct clusters

Genes (36): SFRP4, ADRB2, AP3S1, TRAF4, CRP, PCYT1B, RGS2, LIPT2, ATP1A1, TAF15, HS6ST2, LIMS1, APOE, CDA, GAMT, SPP1, LIFR, GCSH, OAT, GAS2, FADS2, ALDH1B1, MDK, PDCD4, HSPA2, HOMER2, ID2, EEF2, NTRK2, TST, ALDOC, DDT, SPTSSA, PEBP1, UBE2E3, CYP4F8
Column: elife-67776-fig5-data1.xls-M4_C2vC1-Unnamed_4
Caption: module to analyze the gene expression changes along the pseudotime trajectory (Figure 5B–D and **Figure 5—source data 1**)  Ingenuity pathways analysis results comparing select modules in Monocle 3 analysis

Genes (319): ANKRD12, LEPROT, PTS, POR, HTR2B, LMNB1, SMAD3, NR3C1, IL5, TUBB3, PLA2G4A, SLC13A1, MUSK, RXRA, EIF2AK3, S100A8, PPARG, MBD5, IKBKG, PAX5, EPHA4, HNF1B, RXRB, GPER1, LAMTOR1, LBP, EHF, ITPR1, SMPD3, RIOX1, NOCT, HSD11B2, ACO1, FOXO4, SMC3, FOXH1, CDK19, ITGA11, GNA12, NR1I2, NPY2R, ACKR3, AFF1, NR1I3, PFKFB3, TCOF1, SOCS2, PIK3R1, EIF3A, HDAC10, ERCC3, TNF, CYTL1, SPP1, MTPN, RELB, CEBPB, CX3CR1, PDX1, PPP3CA, BCL2L12, ERCC4, CGA, FGF1, PARP1, CLEC1B, FZD5, IL1B, DDIT3, MYCN, SIRT1, GATA2, LLGL2, TNFRSF10A, TP53, DNAJA3, NQO2, LATS1, MLX, CDK7, TRAF3, RACGAP1, PRKD3, GADD45B, ALDH1A2, SIAH2, NRG1, TAF1, MYC, ITPRID2, BARX2, RBP1, TPM3, ELF3, RET, WNT5A, PA2G4, E2F3, RNF40, IL13, PLCD4, PTGS2, GRB10, COLQ, NSUN6, JUN, F2R, SMARCA2, SMAD4, DECR1, EGFR, STAT3, DDX54, OGT, ATF5, IGFALS, CLDN7, FGF2, IGFBP1, LEPR, SLCO1C1, SNED1, TGFBR2, GRIP1, BDNF, SGTA, AGTR1, IL7R, S100A9, IGFBP4, AGT, CTNNB1, OGA, MMP1, KCNN4, PDLIM2, EPO, SLC39A14, ZBTB16, ATP8A2, MZF1, ATF4, CSRP3, RXRG, HSF1, ESR2, LEP, IL1R1, PELP1, CCR2, PTCH2, EZH2, LEPROTL1, IL6, THRAP3, NFKBIA, ELK3, IFNG, ABCA7, FANCC, ARG1, IL1RAP, FRS2, TGFBR1, TAF10, TWIST1, NFKB2, WNT3A, POU2F1, PTPRS, HOXA9, NFYA, ZXDC, CXCL12, SP1, MLXIPL, DMD, DYRK1B, SUMO2, MLXIP, CCN5, KRAS, SETD2, AR, ZIC5, PIKFYVE, CDC37, ADAMTS5, MUC13, NR3C2, MEX3C, EP300, TAF5, PTP4A1, LRIG3, INSR, ADGRG1, MAFB, RGS2, FOXO3, ATXN3, HIF1A, CXCR4, FOXO1, ERCC1, DSPP, RELA, SOD1, CHUK, IL1A, ERBIN, PPARGC1A, PRL, GLI1, DHTKD1, MKNK1, ARTN, ACACA, LRIG1, LATS2, FTO, NCOA3, SPI1, TPH2, ATOX1, KITLG, HMGA1, IL4R, NFAT5, ZFPM1, CSF3R, RC3H2, JAM2, YY1, NCF1, TGFB1, CSF3, GRP, CCN2, SPR, LY86, GHSR, MAP2K6, DCN, AGPAT1, TTN, CD80, ERBB4, NKX2-1, STAT5B, WNT1, HNF4A, PCSK1, IL15, HEPH, ACP3, S1PR3, SMAD2, BMPR2, PKIA, PSMD4, HTR4, HMOX1, B3GNT2, PTGIR, SMAD7, CD38, CITED1, ESR1, ELF1, IKZF1, YBX3, IGF2, TCF12, SCX, ETV5, GDF2, ANPEP, GNA15, ZNF366, ANGPT2, RASGRF1, SNTA1, NCOR1, TGFBR3, CEBPD, WT1, GPS2, EN1, MYB, COL17A1, PPP1R1B, CDO1, HOXC9, RIMS2, NOS3, BUD23, LMO2, RAF1, ADAM10, RBM17, SERPINB2, LHX1, MYD88, CDON, KMT5B, IL2, IKBKB, LDB1, TFAP2B, HRAS, SOD2, RCE1, OSM, VEGFD, NRAS, LIPE, DRD2, ERBB3
Column: elife-67776-fig5-data2.xls-M14_C1vC0-2000-2020_QIAGEN_All_rights_reserved
Caption: Ingenuity pathways analysis upstream regulator analysis comparing select modules in Monocle 3 analysis

Genes (505): AMD1, MYC, IGF2BP1, PRKACA, STAM2, HIVEP2, SOAT1, NSD1, GPER1, IRF8, CRBN, CERS5, SBDS, IL1B, SRGAP1, INS, CTNNB1, CBLB, UTP18, DHPS, APP, CSF2RA, SCD, SUZ12, CD40LG, CNGA3, NFATC2, IFNL4, TRAF7, CCNT1, USE1, MAD1L1, NOSIP, SCAP, CXCL2, RFX1, CSF2RB, RBM14, ACTB, HSP90AA1, YY2, GSK3B, LRRC4, DCLK1, TNKS, RBBP4, FN1, KLF4, H1-3, SMAD3, TRPM8, HIPK1, LCK, HOXC11, PTGIS, PTP4A3, FICD, SOD1, CNOT3, AHNAK, RPS14, STRAP, L3MBTL2, ATP2A2, HSPH1, WASHC1, MAZ, SSBP2, PIN1, CNGB3, PPP1R15A, SFRP2, OPA1, GFI1B, NME2, ZNRF3, MAPKAPK3, SLC39A14, TNFAIP2, H1-2, NDN, JUN, ERN1, MAPK9, IGFBP7, IRS1, RTN4, JAG1, DNAJC3, PNPT1, PLD1, FTO, TGFB1, ID3, CD22, SMARCA1, RSPO3, IRF1, HSPBP1, SH3KBP1, AQP11, MAX, CSDE1, GJD2, BRAF, POU3F1, ACOD1, TNFSF11, RAMAC, CNOT9, HGF, JUP, PDGFRA, PLAT, NHERF2, TARBP2, PRNP, IL2, TP73, EIF2S1, PPP1R1B, SPTLC2, FOXM1, UBE2L6, MLLT3, RASSF1, PIM3, YY1, NUPR1, RUNX3, FOXO6, ERN2, ZNF382, MKNK1, EZR, CDC45, GPR183, IFNA4, MED26, RPL15, IGF1, XRN2, RPL11, CD28, CEBPA, RBBP7, SLK, HNRNPC, SMC3, ATF7, RBMS1, MMP9, CCN2, CAVIN1, PIK3R1, IAPP, ZMIZ1, TFDP1, CTDSP1, MAPT, PNN, CDKN1A, MXI1, RPA2, AFF1, CCDC88C, STAM, STX2, KRT18, SLC25A27, RPL22, RPS20, RPS6KA3, RGS3, PRKCD, MAP3K11, CPE, TCF20, H6PD, LZTS2, IMPACT, LTBP4, PRKACB, SETD7, TMBIM6, CHEK1, EIF2B1, GNA15, ADRB1, HRAS, RUNX1, ZMIZ2, SAMHD1, PLCL1, HUNK, CAPN2, SLC7A5, PTBP1, BPTF, HNRNPU, ETV3, ATF6B, IKZF3, MNT, GRP, CNOT1, LPCAT1, NCOA5, ASH2L, NIBAN2, TSG101, NFE2L2, STAMBP, NR3C1, IQGAP2, ERBB2, MPL, ANGPT2, SGPL1, G6PC3, TLR4, PPP2R3A, ACOX1, GLIPR1, RBP3, IL9R, LDLR, CUL1, PEMT, BAP1, TCF3, ITIH1, EXT1, ITIH2, BBC3, SEL1L, CERS6, BRD4, MEMO1, KRAS, YBX3, SPIB, SYVN1, NPAS4, RSPO1, MAPK8, DVL1, MTOR, CREBZF, GTF2I, AQP7, EDEM1, UBA7, HOXA9, SH2B1, HUWE1, FGF1, MFN2, PPP5C, ATAD2, MRE11, PURA, CBX4, GRAP2, PLA2G4A, ISG15, CEBPD, RPTOR, CPEB1, STYX, DACT3, SH2B2, RPL5, TP63, PCBP2, ARG1, STAP2, WT1, FUBP1, CSF2, HDAC5, TFAP2C, CELA1, DOK2, EGFR, DROSHA, SFRP4, G3BP1, MAPK1, ZNF300, BRCA1, SIN3A, LIMK1, SMO, IL33R, AURKA, RB1CC1, ATF7IP, MET, RBM3, BRD2, MAPK3, USP19, PDE6B, NCK1, EGR1, OMG, HNRNPA1, HOXB4, ABCC1, DAB2IP, SPTLC1, STAG1, NCEH1, FADD, STIM1, ING4, PIM2, PTGES3, FZD7, HSPG2, FANCD2, CTH, GPR65, RPRD1B, CERS2, G0S2, DST, EAF1, GRB2, MS4A1, PLSCR1, TDG, SOD2, EIF2AK2, MED13L, ELL, FERMT1, RFX2, NFASC, APBB1, ERF, TCF7L2, EPAS1, E2F1, NUMBL, AKIRIN2, PF4, MST1R, EIF3I, ZBTB33, PON2, PPP2R5A, PRDM2, TOR2A, EIF2AK3, USP37, FOXO3, FOS, GSTK1, SERPINA4, WNT7B, PTPA, IFI16, GNL2, CSNK2B, IL4, THPO, CENPX, PTEN, PGR, RHOC, CCDC88B, DDIT3, ATP2A1, LMNA, TRAF4, CYB5R4, TRIM71, RPL21, PURB, HNF4A, ZFPM2, F2, USP36, S100B, ERBB4, AKT1, GATA1, PKD1, ZBTB17, NSMCE3, CEBPG, PDX1, ID2, COL17A1, LCAT, GJA8, CREB3, CNBP, POLR3G, CISH, PUF60, TRAF3IP3, ACP1, SNCA, PRL, MAN2C1, RPL23A, ZBTB14, NRG1, PRSS1, OSBPL8, PPP1R15B, AHR, TOP2A, TP53, NDUFS1, KSR1, SIN3B, IRF5, ANKRD1, NCK2, BCAS3, NUCLEOLIN, FOXO1, IL2RB, CDC37, PRKCA, PDS5B, EIF2A, UACA, TNFRSF8, CDH1, TRNAU1AP, CD99, TYMS, EEF1A1, CYSLTR1, HNRNPK, WFS1, SULT2B1, GNE, UBA1, RFX3, CDK9, MYH9, CCNT2, RPS25, PELP1, EAF2, TRIM33, HERPUD1, CTSV, SNRK, CDC25B, ASS1, NPHS2, GADD45GIP1, RBL2, MAFA, AFF4, HOXA4, RBCK1, ANTXR1, DDX17, STAU1, SELENOS, TUG1, INHA, TOPBP1, WNT9B, RB1, SLC37A4, CBLC, MEF2D, SGF29, PCBP1, BCKDHA, RAP1GDS1, UCP1, APAF1, THRAP3, TNF, DICER1, PDCD4, PTP4A1, PAX4, HNRNPF, RPA1, BMX, CXCL13, KMT2A, PROKR1, GPC3, RGS19, IL1RN, NPSR1, ATP2B2, RBMS3, ENO1, RIGI, IFNB1, MPZ, ESR1
Column: elife-67776-fig5-data2.xls-M18_C4vC2-2000-2020_QIAGEN_All_rights_reserved
Caption: Ingenuity pathways analysis upstream regulator analysis comparing select modules in Monocle 3 analysis

Genes (49): GAST, CTNNB1, MYC, RRP1B, IGF1R, IL3, CNOT6L, STOX1, RFX4, ERG, MXD1, GATA1, CNBP, TP53, SLC9A1, RICTOR, CSN2, RFX2, FAAH, STX3, EIF4E, BDNF, MTOR, PRKAG3, HSP90B1, RFX3, RFX1, LARP1, FOS, MYCL, ZBED1, YAP1, RHEB, MLXIPL, RPS15, FOXK1, MCL1, NKX2-3, HRAS, IFRD1, SIRT6, POLG, MAPT, ZFHX3, DOT1L, GNRH2, MYCN, ACOX1, TAF1
Column: elife-67776-fig5-data2.xls-M19_C2vC0-2000-2020_QIAGEN_All_rights_reserved
Caption: Ingenuity pathways analysis upstream regulator analysis comparing select modules in Monocle 3 analysis

Genes (405): SELENOS, WWOX, SOX7, SMARCA5, TSC2, CSF1R, IL12RB2, SMARCD3, NTRK2, ZNF24, BCL2L1, ZSCAN10, ESR1, SERPINC1, WNT3A, SH3KBP1, ZNF528, ERBB2, IGF1R, LTBP4, ADORA3, EZH2, ZNF708, SPTAN1, CAPNS1, NPFF, LTBR, INHA, FGFR1, SOX2, GTF2B, CDH1, FLT3, FBXO32, ULK4, STK3, ADRA1B, WNT1, CST5, SMAD4, SMAD3, SENP6, TP53, SYVN1, IKBKB, ZDHHC2, KLF11, MAP3K1, TRRAP, GATA1, FCGR1A, EPHB1, PHIP, LAMA4, MIF, IGF2R, BMP5, TAF5, CX3CL1, IL10, TPM3, DGCR8, PA2G4, TENM1, ADAMTS18, SOX5, TP73, EGR1, POLR3G, FASTK, PTH, LNX2, ID3, IL7, KDM1A, PPP1R13L, PCGF2, CELF1, SMAD7, HOXD10, IFNG, FN1, PTPN3, FICD, PPP3CA, PRKCE, PRL, RPS6KB2, PSMD6, LIPE, TREM1, ZKSCAN3, ZNF100, MET, CSF2RA, ABL1, PSMC4, POU5F1, CD38, RFX3, FOXO1, CBX2, USP37, CREBZF, LILRB1, OTUB1, HSF1, ZNF429, IL11, TGFB1, ASCC1, APP, ZNF665, HNRNPA2B1, HOMER3, ITGB1, VCAN, ADGRF5, GFI1, BPIFA1, TNF, MMP2, CARD8, HERC2, SMARCA4, CCN2, LRIG1, NOTCH1, MUSK, CCND3, UTP3, GSK3B, MAP7, MSI2, HMGA1, ACTL6A, FGF7, EGF, GMNN, PIK3CA, IL3, ZBTB16, GAS2L3, AHNAK, OSM, TAF4B, RUNX2, FOXD1, CSNK2A1, RUNX3, LAMC1, TRIB2, DLX2, TCF7L2, PTEN, IL13RA2, EIF2AK3, DNMT3A, AKIRIN2, HRAS, NQO2, PTCH2, ERBB3, FPR2, VANGL2, PTGS2, JAG2, UTRN, INS, KLF4, CHRM3, FOXA2, F2, MMP14, RARRES2, NEURL1, YBX3, IL6, USP8, SENP5, PAX3, BIRC2, TMSB4X, FOXG1, FBXW7, EGFR, CSF2RB, RYBP, SOD1, APC, GLI1, IKBKG, IL1B, PLG, ATF5, USP48, STAT6, DR1, ATF4, COL9A1, COPS8, HIF1A, C5, PTGES, IL1A, HOXA9, BRAF, VDR, RASSF8, ITGB3, MYC, CREBBP, JARID2, RASSF1, TGFB2, STAT5B, TERT, RBPJ, GNAI3, GH1, PRKACA, MTM1, LRRC32, CREM, DDIT3, ADRA1D, WASF1, ID2, KAT5, ITGA6, NFAT5, EGLN1, EIF4EBP2, FOS, CCR2, GON4L, IL13, DAXX, FOXO3, ADAM9, MAPK13, ZNF431, GMNC, HNF1B, AGT, PSMC5, ZNF43, MNT, PI3, NHERF1, IRS1, RC3H1, TICAM1, ALK, PPARD, ADAM10, LIF, BLNK, IGFBP1, DIABLO, LAT, PGF, CUL1, SOX18, CMKLR1, AGPAT2, CCND1, NEDD4, CLEC4G, SPI1, MYL2, CSTB, ZNF91, OGA, ACOX1, TCF12, EIF2AK2, MGP, EHF, STAT5A, PRKCD, BTK, HGF, YWHAB, JAK2, WT1, CLEC4E, FSHB, CASR, ZNF254, NEUROG1, HOXA4, FBXO42, TNFRSF12A, RRP1B, EFEMP2, HUWE1, ZNF85, OSR2, ST6GAL1, NR4A1, CDK10, RET, KRAS, AXIN1, LYN, TFRC, MUC4, TRPC1, NEU3, GLI2, PGR, EIF4G2, COP1, MYCBP, DAB1, TBXT, IGFBP2, BCL6, STAT4, CSF3, SENP7, FASLG, GTF2H4, CD44, RNF41, KCTD11, SPP1, HOXB4, MAPKAPK3, PSAP, CD70, NPM1, TNFRSF8, FES, USP19, CCN1, PIWIL4, RUVBL2, PIM1, LAMB1, LHX1, NXF3, APOE, MTPN, HSP90AA1, BMP7, RUNX1T1, IGF1, FOXO4, FGF4, PSMA2, TP63, CTSG, SOX8, LIPG, STAT3, PRNP, NFKBIA, EIF4E, NACA, PHB2, IL4, NFKB1, SMAD6, LGALS12, PIK3R1, GADD45A, MMP9, JUN, MYCN, LMO2, PPP1R15A, TFF2, EBF1, STMN1, SPDEF, ADRA1A, CEBPE, JAG1, MAPK12, GADD45B, BRD2, MITF, MYB, MGAT3, MYBPC3, FGF10, MTBP, IL15, UBA1, NR4A3, IL2RA, AR, ANGPTL3, IL5, NREP, IER3, CSF1, IKZF1, COLQ, NKX3-1, FGF18, TCF3, LYL1
Column: elife-67776-fig5-data2.xls-M27_C4vC0-2000-2020_QIAGEN_All_rights_reserved
Caption: Ingenuity pathways analysis upstream regulator analysis comparing select modules in Monocle 3 analysis

Genes (950): BMI1, MED15, RAD9A, STAT3, EPAS1, ARHGAP1, PTGES, KLHL21, IKBKB, IL12A, IL1A, ING3, TFAP4, RHOBTB2, ZNF451, ERN2, CCN6, UIMC1, IKBKG, DNASE1L3, NAMPT, IL22RA1, KDM4D, ID1, NUAK1, FANCD2, BCL3, TRAF3, NSA2, SRA1, CLCN3, CALR, IL6R, IGF2, SERPINE2, PFKFB3, CCNA2, DNAJB12, CAMK2B, JADE1, GTF2B, SLPI, IGF1, RUNX3, UBE2E1, HDAC1, IL15, CD40LG, ATG16L1, NSUN6, IGFBP3, IPCEF1, SCARB1, IL18, EIF4E, PPM1A, CYLD, MSI1, SPDEF, CXCL8, BIRC3, OSMR, FOXA1, HOXB13, HUWE1, FFAR3, NOX4, RHOA, NBN, ATF3, SMAD5, STK38, YEATS4, ST6GAL1, ACVRL1, TGFB1, TXNIP, NFAT5, IL9, EXOC3L1, ATF4, RHOB, TSPYL2, MELK, STAT5A, C5AR1, SIAH1, ADM, MMP2, PRKAA2, SOX4, PBRM1, CELF1, JUNB, IL27, PSMB11, HSPB6, PAXIP1, TOPORS, BRCA2, ROCK2, TNRC6A, CUL9, LGALS8, TRPM7, S100A10, ZNF106, TNFRSF17, SAMHD1, SMAD4, DDB2, ELAVL1, KLF7, MAPK8, RETN, CCL15, ZBTB5, RBCK1, CERS2, MYD88, NAB1, MAPKAPK2, TAB1, NUMB, NQO1, STK11, DDIT3, RND2, TNFSF12, IRAK1, TBX1, NR5A2, RAP1A, RNASEH2A, CASP3, HDAC4, OLA1, USP28, SRCAP, IL20RA, XPO1, CUX1, GPER1, DKK3, DES, DUSP1, LDB1, CPB1, SLC7A5, IL5, EGLN1, RBM5, POLR2A, HSD11B1, TRPC3, TLR4, FGFR3, HEXIM1, PTPMT1, PBK, KAT7, NLRX1, TGM2, ZBTB8A, PPM1D, BCL2L12, KRT5, HTR4, CRLF1, CHRNA3, RPS3, MYOD1, BRD2, IFI16, ZNF346, PPP3CA, IL3, TWIST1, AKT2, ELL, TRAF6, CSTB, CYTH1, CXXC1, RBL1, DYNLL1, APP, FOXO1, CLU, FGF7, ACVR2A, PROC, RASSF1, ID2, IRAK4, ARF6, GMNN, SYK, SLC52A1, SPP1, ANG, DEK, KCTD10, F3, LPA, COL1A2, GALR2, THBS4, CEBPD, JUND, COPS6, SELPLG, CXXC4, MOG, LONP1, DDX24, PGR, PPARG, RNF144B, MEOX2, GLRX, DEPTOR, ABCB4, CD5, FOSL2, BNIP3L, TRAF1, GRPR, PRKAG3, F7, S1PR2, NR1H3, ARF4, FOS, IL1B, RLIM, SDC2, NR1H2, TASP1, CYTH3, PSAP, EGFL7, DDR1, MAPK14, ARHGAP31, AMOT, TIMP2, IL10, IRF4, BCL2, IL1RN, RNASEH2B, NFE2L3, PHF1, FADD, MOV10L1, PTGS2, NEK4, LIMS1, C5, FANCA, MUCL1, AMOTL1, ACVR1, ATF2, BMP10, GNL2, NFYA, MPO, PI3, ICMT, SATB1, MYADM, LRRC26, YARS1, GJA1, RALB, APOL1, NLRP2, GATA3, ELAC2, OTUD7B, HSPB3, KLHL40, TIFA, FRMD6, S100A11, CDKN1A, MYCN, CAPN2, AGT, HGF, CCN1, STAT5B, CCNI, CDCA2, ERBB2, CDKN2A, EIF2AK3, NOS3, ZFP36, SMPD3, NCKAP1L, SMAD2, ECT2, CRTAP, IL12RB2, HMGB1, CFI, RNF34, IRF3, TERF1, BANP, APC, BMPER, IFNAR1, DUSP6, ROCK1, CELA2A, EGF, BRF1, CD14, FOXO4, LLGL2, FAM3B, PROCR, HSPB2, RFX2, MAPT, RNF20, NR3C1, ING5, SLCO1B3, CFD, PIK3CG, CTH, TP73, S100A4, GFI1, CAV3, WDR82, JAK2, TYMS, PRTN3, RTKN, ERC1, SH2B3, SRSF6, ACKR1, AGER, NLRP12, DESI2, SLC3A2, LMNB1, RSU1, CALCR, TTC5, EPSTI1, DACH1, NMNAT1, PKD2, F2, YOD1, TERT, TRAF3IP2, ZBTB7C, ITGB1BP1, TNFAIP3, PPP1R13B, DLC1, EP300, ETS2, OGA, SLC6A2, TP53, PADI4, PMEPA1, LPL, CYBA, TRIM24, IDH1, EPO, NEK2, BOP1, SP1, PARL, CASP7, PRPF19, GDF2, KHDRBS2, TNFSF14, FBXW7, SOCS1, BCAS2, HOXA4, ABCA4, TBX2, FUS, ETS1, N4BP1, CD44, MAPK9, MS4A1, UBR5, PCM1, TNC, PPP2R5C, TRAF2, EID2, BPI, DAB2IP, IFNA4, C1QA, NELFB, FBXO42, EBF4, MAP2K4, PLAC8, GNA15, TNFSF11, NCOA3, PLP2, LEF1, MAP2K6, BPIFB1, CD48, CDK9, BMP7, TRADD, ID3, RNF31, EEF2K, RXRA, MBD2, SLC18A2, STUB1, IER3, VTN, GATA2, TXN, HOXC6, AMOTL2, AKT1, MDM2, PRKAA1, CTSG, NCF2, IL33, GNAQ, IL4, SYF2, OSM, TP53INP1, NPLOC4, LATS2, FOXL2, GAST, DCN, RAC1, ZBTB49, CD200R1, U2AF2, VDR, PRKCH, SPHK1, STXBP1, FBXL12, POLDIP3, BARX2, PSMB10, EXOC5, NOC2L, SP100, RRM2B, SNAI1, MB, CSF3, MMP9, JUN, CINP, USP42, SENP6, RNF111, CCT5, EIF2AK2, NFATC2, TICAM1, TRIM29, ADIPOQ, SPAG9, P2RY6, NCOA1, TFAP2A, PTP4A1, VGLL3, PCBP4, CAMK2N2, ACTL6A, IFNGR1, NRG1, FAM168A, NCOR1, SMARCA1, SMAD3, RNF126, ICAM1, HDAC3, HMOX1, ROR2, GDF11, CR1, LCOR, MAP2K3, IRF1, LY6E, CLTC, CTCF, STAT6, EGR1, EPB42, PTH, ANGPT2, TNIP1, C3AR1, IL11, BTK, DNMT3B, WFDC1, CHUK, CAT, SYNM, TLR5, RC3H1, KLKB1, ERBIN, MRTFB, TSC22D3, IL17A, GPR4, MAP2K7, C3, CSF1R, NRXN1, CUL4A, RASSF7, PRKG1, FOXA2, TLR3, FLT1, SLC13A5, HSPD1, EZH2, NCF1, TCP1, RFFL, CXCL12, TCIM, STAT1, SERPINB7, PRKCB, HOXD10, SUPT5H, MXD1, HES6, FOXF1, INSR, CSF2, CXCR4, MAP2K1, IRF2, PNPT1, ANXA2, LTBP4, NRF1, CEBPA, TGFA, C7, UBE3A, TREM1, CDK19, TP63, ADRM1, MARCHF3, CDH13, TRIM25, PFN1, CD24, VEGFA, RHOH, NKX2-1, VHL, HLX, BMPR2, MACROD1, ATM, COPS8, TNFSF13B, PLN, MED13L, RB1, ANGPT1, DHX8, LEPR, QKI, GNA14, MAGED1, MED1, AR, ITGB8, CDK4, RCE1, TERF2, GNE, MMP12, PSMD14, JMJD1C, EPHX2, PIK3R1, DDB1, CSF1, DNAH8, USP20, HNRNPR, TCF21, TNF, BCAR3, NUP98, SNAI2, RECK, NOD2, S1PR3, SOX18, PRKDC, PRDM1, COL1A1, CABLES1, TRERF1, IL10RA, CCND1, HOXA5, ATP8A2, ITGB2, ZMPSTE24, NASP, LTBR, TACC3, SELP, FLT3LG, MADD, DYSF, HDAC8, IL2, WNT16, CGGBP1, WRN, DIABLO, ACER3, BRAF, ALDH3A1, FLOT1, ERBB3, PIERCE1, PRKCA, MMP1, APOA1, CACNA1C, GPX1, LMO2, PPARA, LDLR, ACVR2B, RCAN1, ZFYVE16, ARMC10, PCLAF, DNM1L, PLK1, TPPP2, WWTR1, SERPINA4, ABL1, PRKCD, IL17B, IL21, PIAS2, UXT, CDH5, NLRP3, E2F3, NFKBIE, PDE3A, STX3, NCOR2, IL9R, CD38, GPS2, CCL7, IL10RB, JAG2, PRKCQ, TBX5, P2RY4, PEX2, LASP1NB, BDNF, BAG6, SLC9A1, SPTAN1, BLM, FKBP1A, CAMK2G, CHD1, GNL3L, NRBP2, KLF6, OSCAR, TSPO, LGALS1, ZGPAT, TFRC, ANXA5, ESR2, RASSF3, JAK1, TNFSF9, CAVIN1, NKX2-3, FOXO3, SRC, PRKCZ, ADCYAP1, BMP6, S100A9, BTNL2, ST8SIA1, PSMD10, RASSF6, PLK3, C9, CFB, RELA, SEMA4D, FEV, DNAJB4, IL12B, HDAC2, COMMD1, FKBPL, NAE1, EGFR, IL17F, AATF, MAP3K8, NR2E1, INHA, FXYD1, SOX2, RPL11, PIEZO1, LETMD1, SNW1, PDZK1, ITGB1, SALL2, DGKE, NFIL3, NFKBIB, TGFBR2, CTLA4, RBX1, F10, DMTF1, NFE2L2, MCRS1, MAP4K1, VCAN, CLEC4M, YY1, ZNF652, FGF13, TOP3A, EIF5A, KRAS, PSMB9, SIRT1, CYTH2, MAGEA4, LIMS2, MSI2, FGB, SLC29A1, TADA3, NR1I3, P2RY2, RIPK2, DPY30, KLF16, IL11RA, MAP3K7, S1PR1, ECSIT, KCNK2, FSTL3, PF4, PGAM1, AHCY, OLR1, CD40, DRD1, CREBBP, AMBN, PSEN1, THPO, DUOX2, HPGD, NFKB2, MIF, IFNG, IL1R2, YAP1, IRF8, HAS3, IL25, LGALS3, CCDC22, AP2A2, SF1, PTK2, NOTCH1, SHOX, AFP, CD86, PTGER4, STXBP2, ETV5, PRKCE, ARFGEF2, KLF2, FGFR2, CST5, TIRAP, ING4, MYB, PRKAR2A, TLR7, POU2AF1, IL22, MTBP, TET2, DUSP16, FN1, PLAU, SMARCD1, NFKBIA, PAX3, KLF17, COP1, SLU7, TFPI, FKBP5, TNFRSF6B, APOC3, MYC, PSMB8, BRCA1, SLC25A4, ASF1A, NFKB1, GADD45G, TNFRSF13C, RHOC, SHC1, TNFRSF8, CARM1, ERCC1, E2F1, MKI67, CBX1, ALOX15, REL, UFD1, MAP3K14, FILIP1, PEBP4, F2R, WARS1, P2RY1, AMER1, CYP2J2, PLSCR1, RELB, IL13, PDZD2, TNFRSF1A, LYN, NELFA, KLK5, FGF1, DLL4, TBP, PPRC1, CDT1, SMAD7, FAS, BUB3, RACGAP1, MTPN, ACKR3, ELOA, KAT5, SMARCA4, CFL1, CHADL, GPR132, N4BP2L2, UGCG, CD81, SCML2, ESR1, HRAS, FGF2, MRTFA, CAV1, NLRP10, KRT16, TIMP1, TSG101, VCP, TBXA2R, PMM2, WDR13, IL6, RARB, BCL11B, ATP7A, LUM, PPP1R15B, HBB, IL26, STC1, KLF4, MACROH2A1, PARP1, PYHIN1, S100A8, PRDX4, SBDS, USP11, SMAD1, PRL
Column: elife-67776-fig5-data2.xls-M3_C4vC2-2000-2020_QIAGEN_All_rights_reserved
Caption: Ingenuity pathways analysis upstream regulator analysis comparing select modules in Monocle 3 analysis

Genes (200): PEMT, PARP2, SNAI1, FMO3, SP1, PPARGC1A, BHLHE40, TCF4, PSME3, APP, UCP2, DBI, LRRC26, G6PD, IL5, SP4, LEPR, CNR1, ACLY, H3C14, MYCN, FDFT1, NR3C2, THOC5, IQGAP2, VCAN, CHCHD5, DRP2, CYP2E1, AGPAT2, ODC1, NR0B1, SSPN, USF2, FLT1, HSD17B13, FOXN4, ACSS2, HOXA13, EHHADH, FANCD2, BICC1, FABP2, BRD7, OBP2B, IFNG, LAMTOR1, NFYA, CPEB4, SP3, PDX1, NR1I2, PCYT1A, KRAS, TENM1, PLIN1, AGT, FOS, BTG2, GTF2I, SREBF2, CGA, RFX1, MLX, NR2F2, UCP1, CYB5R4, ATP5IF1, RARRES2, SPINT1, ATP7B, CCND1, SIRT1, HNRNPA2B1, RPL10, WDFY2, RXRA, HOXD8, NR1H3, NR1H4, SLC39A14, ETV5, OMA1, CDK4, SP2, ACACA, MC4R, RFX2, XRCC5, AGRN, YWHAG, MFSD2A, DDI2, CYP7A1, HEY1, TCF3, CAMKK2, ALDH1A1, MAPT, FOXO4, SMARCD3, ANGPTL4, MAPK7, OSM, THRSP, NRG4, HDAC7, DMD, UCHL3, WNT3A, ERBB2, NR5A2, RORA, MAT1A, RFX3, GABPB1, CDK8, GYS2, PDE6B, STK25, HSD17B4, MBTPS1, SERTAD2, INS, FA2H, SOAT1, ETF1, TOP2B, ATP2A2, CTNNB1, PDE3B, CYP19A1, NFATC1, RORC, IL3RA, NONO, BCKDK, MUC1, VEGFC, RBPJL, INSIG2, FABP1, PIK3CA, AFF1, PCYT2, TBXT, IRAK2, THRAP3, WNT5B, NCOA6, PPARA, PELP1, SELENOS, SOCS2, ADRB2, LNX2, LMNB1, CYP51A1, ABCC8, ACOT8, COL17A1, PRKAG3, HSF1, DAG1, SULT1E1, SOX2, ERF, SCAP, ACOX1, ADIPOR1, RGCC, RNF139, NOX1, PML, FKBP4, MEDAG, ELOVL2, ARHGDIG, FEV, NFE2, IAPP, CCDC3, HOXB13, YY1, ACACB, IL3, COL6A1, GNA15, ELAVL1, SYVN1, SOX18, CD38, TNF, BTC, CREBZF, TWIST1, INPP4B, GIPC1, USF1, TRIB1
Column: elife-67776-fig5-data2.xls-M30_C2vC4-2000-2020_QIAGEN_All_rights_reserved
Caption: Ingenuity pathways analysis upstream regulator analysis comparing select modules in Monocle 3 analysis

Paper: PMC8184217 (part 2 of 4)
